Gene lists read by software from the paper's tables and supplementary files (Rummagene). Names were converted to human gene symbols, whatever the organism studied; row order is not kept.

Genes (6): KRT1 KRT10 KRT14 KRT18 KRT5 KRT74
Column: ijms-21-06641.nxml--Protein
Caption: mutations: 9 missense, 3 nonsense, 2 leading to frameshift, and 1 in-frame deletion (indel) (**Table 1**)  Keratin 1B domain mutations identified from the Human Intermediate Filament Database. Fifteen DNA and protein mutations are listed, with 9 missense mutations that were modeled in this study. The Polyphen-2 algorithm was used to generally predict a mutation effect on the keratin. “Disease Mechanism” depicts the hypothesized or experimentally validated filamentous structural changes believed to contribute to the disease phenotype. Abbreviations: (N)EPPK, (Non)-epidermal Palmoplantar Keratoderma; BCIE, Bullous Congenital Ichthyosiform Erythroderma; EHK, Epidermolytic Hyperkeratosis; (R)EBS-K/WC, (Recessive) Epidermolysis Bullosa Simplex: Koebner or Weber–Cockayne subtypes; CIEH, Cyclic Ichthyosis with Epidermolytic Hyperkeratosis; ADWH, Autosomal-Dominant Woolly Hair; LOF, Loss of FunctionK1K5K8K10K14K18K74

Paper: PMC7555247
